Paper: PMC5988607
Gene lists read by software from the paper's tables and supplementary files (Rummagene). Names were converted to human gene symbols, whatever the organism studied; row order is not kept.

Column: ad-9-3-537.nxml--MST_kinase
Caption: We give an overview of MST kinases and their various roles in CNS function (**Table 1**)  Main findings of MST kinases in CNS biological functionMST1MST2MST3MST3bMST4STK25
Genes (5): MST1 STK24 STK25 STK26 STK3
